Paper: PMC4807835 (part 1 of 2)
Gene lists read by software from the paper's tables and supplementary files (Rummagene). Names were converted to human gene symbols, whatever the organism studied; row order is not kept.

Column: pgen.1005908.s021.xlsx-Monocyte-SYMBOL
Caption: an eQTL exhibiting a G×D interaction effect across the cell types examined (Fig 4, **S1 Table**)  eQTLs with significant genotype × disease interaction terms.eQTL mapping with expression data that were batch-corrected with ComBat. The columns marked ‘pval.bh’, ‘pval.bonf’ and ‘qval’ indicate Benjamini-Hochberg adjusted p-values, Bonferonni corrected p-values, and q-values respectively.(XLSX)  Click here for additional data file
Genes (5): ATP5MK, GLB1L, LILRA3, LITAF, SMDT1

Column: pgen.1005908.s023.xlsx-CD4-Tcell_txt-Mapped_gene
Caption: examined their overlap with eQTL SNPs (eSNPs) from our analyses (IBD-HV S2 Table, AAV **S3 Table**)  Overlap of eQTL SNPs identified in the AAV analysis (using PEER- adjusted expression data) with GWAS SNPs from the NHGRI GWAS catalogue.Columns labels as per S2 Table.(XLSX)  Click here for additional data file
Genes (42): AHI1, ATXN2L, CATSPER4, CCDC167, CENPE, CNNM2, CTSF, DOCK7, ERAP1, ERAP2, FADS1, FADS2, FARP2, FAS, IL33R, IVD, LPAR3, MAN2A2, MCM3AP, MYRF, NUCKS1, PALB2, PAX8, PLCL1, PTGIR, RNASET2, SCAMP3, SH2B1, SIN3A, SLC12A7, SMG6, SOX6, STX2, THADA, TMEM258, TOP6BL, ULK4, USP1, USP22, XYLB, ZNF600, ZNF831

Column: pgen.1005908.s023.xlsx-CD4-Tcell_txt-SYMBOL
Genes (45): ACTA2, ACVR2B, AHI1, AS3MT, BDH2, BLTP3A, C11orf58, CCDC167, CNKSR1, CTSF, CTSW, DCTN5, DOCK7, EDN3, EEF1AKMT3, EFEMP2, ERAP1, ERAP2, FADS2, HOXB2, IL18R1, IVD, LPAR3, MAN2C1, MARS2, PLEKHH2, PM20D1, PRMT6, PTGIR, RCCD1, RNASET2, SETD9, SLC12A7, SLC18B1, SLC22A5, SRR, STX2, TAS2R43, TBC1D7, TUFM, ULK4, USP22, XYLB, YBEY, ZNF600

Column: pgen.1005908.s023.xlsx-CD8-Tcell_txt-Mapped_gene
Genes (44): ADH5, ADHFE1, AHI1, CCDC69, CEP63, CNNM2, CTSF, ERAP1, ERAP2, FADS1, FADS2, FARP2, GLS2, GSDMB, HIF1AN, IFNGR2, IKZF3, ITIH1, MCM3AP, MTF1, MYRF, NDUFAF7, NUCKS1, PALB2, PAX8, PBRM1, QRICH2, RNASET2, SCAMP3, SCLT1, SIN3A, SKAP2, SLC12A7, SLC22A5, SMG6, SMPDL3B, SOX6, SPRYD4, STX2, TMEM258, TOP6BL, TRDMT1, USP22, ZPR1

Column: pgen.1005908.s023.xlsx-CD8-Tcell_txt-SYMBOL
Genes (40): ADD3, ADH5, AHI1, ANAPC13, AS3MT, C11orf58, C4orf33, CTSF, CTSW, CUBN, DCTN5, ERAP1, ERAP2, FADS2, GATM, GM2A, GSDMB, INPP5B, MAN2C1, NT5DC2, PM20D1, PRKD3, PRPSAP1, RNASET2, SEC31B, SETD9, SKAP2, SLC12A7, SLC18B1, SLC22A5, SPRYD4, SRR, STX2, THEMIS2, TMEM50B, TRDMT1, USP22, VXN, YBEY, ZPR1

Column: pgen.1005908.s023.xlsx-Monocyte_txt-Mapped_gene
Genes (88): ADCY3, ADH5, AHI1, ANKS1A, ARHGEF17, ARID5B, ARSA, ASAP3, ATXN2L, C4BPB, CARD9, CCDC69, CD33, CEACAM21, CEP63, CEP85, CHRNA3, CHRNA5, CHRNB4, CLEC2D, CNNM2, DAP, DNAJC27, DNM2, DOCK7, DYNC2I1, EFCAB13, ERAP1, ERAP2, FADS1, FADS2, FAM3B, FARP2, FAS, FBXO40, HYKK, IFNGR2, IPMK, IREB2, ITGA4, IVD, KCNN4, LAMC1, LIPA, LRRC8B, MAN2A2, MCM3AP, MOV10L1, MTF1, MTMR4, MYO1D, MYRF, NR1H3, PALB2, PAPSS2, PAX8, PKNOX1, PLCL1, RBM5, RBM6, RBMS2, RNASET2, RPS6KB1, SCLT1, SH2B1, SLC12A7, SLC22A5, SLC39A6, SLC7A6, SMG6, SOX6, STK36, STX2, TBCE, TGFBI, TMEM258, TNFSF15, TOMM7, TPM1, TRDMT1, TSPAN14, TTC39B, ULK4, USP1, USP22, ZBTB38, ZC3H12C, ZNF142

Column: pgen.1005908.s023.xlsx-Monocyte_txt-SYMBOL
Genes (107): ACTA2, ADCY3, ADH5, AHI1, ANAPC13, ARHGEF17, ARID5B, ARL14EP, AS3MT, B3GALNT2, BLTP3A, BORCS7, C11orf58, C4BPA, C4orf33, CARD9, CD33, CD52, CEACAM21, CEP63, CHRNA5, CISD1, CRYZ, CUBN, CYP27A1, DAP, DCTN5, DDB2, DDT, DOCK7, DYNC2I1, E2F2, EEF1AKMT3, ELP2, ENTR1, EPHB4, ERAP1, ERAP2, FADS2, FAM3B, FBXW8, FRRS1, GATM, GLMP, GM2A, HDDC3, HOXB2, HRK, INPP5B, IQCB1, ITGA4, IVD, KCNN4, KLHDC7B, LAMC1, LILRA3, LIPA, LRRC8B, MIF, MLC1, MPO, MYO1D, NEGR1, NOD2, PAPSS2, PAQR6, PDK1, PKNOX1, PLCL1, PNKD, PRMT6, PRXL2A, RBM6, RBMS2, RGS1, RIPK2, RNASET2, SETD9, SLC12A7, SLC22A4, SLC22A5, SLC25A1, SLC44A2, SLC7A6, SMG5, SRR, STX2, TAS2R43, TBKBP1, TCEA3, TGFBI, THBD, TMEM38B, TMEM50B, TNFSF15, TOMM7, TP53INP1, TPM1, TRIM37, TTC39B, TUBD1, TUFM, ULK4, USP22, YBEY, ZBTB38, ZC3H12C

Column: pgen.1005908.s023.xlsx-Neutrophil_txt-Mapped_gene
Genes (86): ABHD12, AFG2B, ARHGEF17, ARSA, ASRGL1, ATXN2L, BAK1, BMAL1, BTN1A1, C4BPB, CANX, CCDC69, CDK6, CEP43, CEP85L, CHI3L1, CNDP2, CNNM2, CRCP, CTSS, DIP2B, DNAAF10, EFCAB11, ELL, ENTPD6, FADS1, FADS2, FAM3B, FBN2, FBXO40, FDFT1, FHL5, GCH1, GLS2, GTF2H5, IL18R1, IL18RAP, IPMK, ITGA4, ITIH1, KIAA0513, LRRC8B, MACO1, MAML1, MCM3AP, MFN2, MTF1, MTMR4, MYRF, NINJ1, NUCKS1, PALB2, PBRM1, PCM1, PHF11, PIK3C2A, PKNOX1, PLCL1, PRKAA1, RBM5, RFWD3, RNASET2, RNF146, SBNO1, SDAD1, SH2B1, SIN3A, SLC39A11, SLC7A6, SPRYD4, STARD3NL, TBCE, TBCK, TLR1, TLR10, TMEM106B, TMEM258, TMEM45B, TMEM50A, TOM1, TRIP11, ULK4, USP22, VPS53, WHRN, ZC3H12C

Column: pgen.1005908.s023.xlsx-Neutrophil_txt-SYMBOL
Genes (116): ACTA2, AFG2B, ARHGEF17, ARRDC4, ARSA, AS3MT, ASAH1, ASRGL1, ATF1, ATXN3, B3GALNT2, BAK1, BET1L, BMAL1, C1D, C4BPA, CAB39L, CANX, CBS, CDK2AP1, CDK6, CENPQ, CEP85L, CISD1, CNDP2, CRCP, CTSB, CTSK, DCTN5, DDT, DNASE2, DUT, ECHDC1, EPHB4, FADS2, FAM3B, FBN2, FBXW8, FCER1G, GCH1, GLMP, GM2A, GOLPH3L, GYS1, HMGN4, HORMAD1, HRK, HSD17B13, IFNL2, IL18RAP, INPP5B, IQCB1, ITGA4, KCNG2, KIAA0513, LRRC25, LRRC8B, MAN2C1, MFN2, MIIP, MYBPH, MYEF2, NAAA, NAGA, NEGR1, NEK4, NFRKB, NINJ1, NOD2, NUP133, PAQR6, PIK3C2A, PKNOX1, PLCL1, PLOD1, PTGER4, PYGB, RAB29, RASL11A, RBM6, RBMS2, RFWD3, RGS1, RHD, RNASET2, SETD9, SLC12A1, SLC39A11, SLC66A2, SLC7A6, SMC2, SMG5, SPATA7, STARD3NL, SYNJ2, TAS2R43, TBC1D7, TBCK, TDP1, TLR1, TMEM106B, TMEM45B, TOM1, TRIM37, TUFM, UFL1, ULK4, USP22, VPS13C, VPS53, WHRN, YBEY, ZC3H12C, ZNF493, ZNF708, ZPR1

Column: pgen.1005908.s024.xlsx-IBD-associated_SNPs-CD4_T_cell
Caption: the biological effects that these SNPs have on gene expression (S15 and S16 Figs, **S4 Table**)  Genes whose expression is associated with IBD-associated SNPs or proxy SNPs in high LD.SNP lists taken from Supplementary Table 2 of the paper by Jostins et al [17], as described in S1 Text. The column marked ‘snp.type’ provides SNP annotation from SNPnexus. ‘NA’ indicates no gene found to be significantly associated with the disease-associated SNP.(XLSX)  Click here for additional data file
Genes (13): ADCY3, CTSW, DENND1B, EDN3, ERAP2, GPR25, GPX1, IL18R1, LIF, PDGFB, RNASET2, RNFT1, SLC22A5

Column: pgen.1005908.s024.xlsx-IBD-associated_SNPs-CD8_T_cell
Genes (8): ADCY3, CTSW, EDN3, ERAP2, RNASET2, SGF29, SLC22A5, TUBD1

Column: pgen.1005908.s024.xlsx-IBD-associated_SNPs-Monocyte
Genes (17): ADCY3, CD40, CISD1, CTSW, ENTR1, ERAP2, FADS2, FCAR, FCGR2A, GPBAR1, ICOSLG, PRXL2A, SGF29, SLC22A5, SPMIP7, TNFSF15, TNNI2

Column: pgen.1005908.s024.xlsx-IBD-associated_SNPs-Neutrophil
Genes (13): CISD1, ENTR1, ERAP2, FADS2, FCGR2A, GPR65, IL18RAP, MAPRE1, MST1, PARK7, PLAU, RNASET2, TNFSF15

Column: pgen.1005908.s024.xlsx-IBD-associated_SNPs-Jostins
Genes (21): ADCY3, BORCS5, CCL2, CD226, CD40, CREM, DAP, DNMT3B, HSPA6, KIR2DL1, MLH3, MTMR3, NDFIP1, NKX2-3, PRKCB, RMI2, RPS6KA2, RPS6KB1, SMURF1, TRAF3IP2, ZFP36L1

Column: pgen.1005908.s024.xlsx-CD-associated_SNPs-CD4_T_cell
Genes (5): ANKRD55, CCDC122, JAZF1, PPP5C, SKAP2

Column: pgen.1005908.s024.xlsx-CD-associated_SNPs-Neutrophil
Genes (5): B3GNT2, KSR1, PNMA8A, SACK1E, SKAP2

Column: pgen.1005908.s024.xlsx-CD-associated_SNPs-Jostins
Genes (8): ATG16L1, CPEB4, GPX4, JAZF1, LACC1, RASGRP1, SLC10A4, SP140

Column: pgen.1005908.s024.xlsx-UC-associated_SNPs-Jostins
Genes (8): DLD, GNA12, ITIH4, MANBA, MMEL1, NDUFAF1, SLC9A3, ZFP90

Column: pgen.1005908.s022.xlsx-IBD-HV_CD4_T_cell-Mapped_gene
Caption: (r2 >0.8), and examined their overlap with eQTL SNPs (eSNPs) from our analyses (IBD-HV **S2 Table**)  Overlap of eQTL SNPs identified in the joint IBD-HV analysis (using PEER-adjusted expression data) with GWAS SNPs from the NHGRI GWAS catalogue.Columns labelled ‘Disease.trait’, ‘PUBMEDID’, ‘Mapped gene’ and ‘Context’ are taken from the.txt file download of the NHGRI GWAS catalogue and refer to the SNP in the ‘gwasSNP’ column. Columns ‘PROBEID’, ‘ENTREZID’, and ‘SYMBOL’ refer to the probeset and corresponding gene for which the SNP (‘eSNP’) is an eQTL. The LD (r2) between the eSNP and the GWAS tag SNP is indicated in the column ‘RSquared’. The column labelled ‘scores’ shows 1 degree of freedom chi-squared scores.(XLSX)  Click here for additional data file
Genes (295): ABI2, ABO, ACADM, ACO1, ACOXL, ADARB1, ADCY3, AFG2B, AGAP2, AHI1, ALDH18A1, ALDH7A1, ALMS1, ANK1, ANKRD55, ANKS1A, ANTXR2, ANXA4, APEH, ARHGAP22, ARMC2, ARSA, ASAP3, ATG7, ATXN2L, B4GALT1, BABAM1, BAIAP2L1, BARD1, BCAP29, BEGAIN, BET1L, BLK, BLTP3A, BMP4, BSN, BTN1A1, C11orf65, C1GALT1, C1orf141, CADM1, CAMKMT, CANX, CATSPER4, CCDC167, CCDC57, CCDC69, CCDC88C, CCR3, CEBPE, CENPE, CENPO, CENPU, CEP112, CEP152, CEP43, CEP85, CFH, CHRNA3, CHRNA5, CIMAP1B, CLEC2D, CMTM8, CNNM2, COG5, COPZ1, CPAMD8, CRY2, CST3, CTSS, CYP24A1, DDC, DENND1B, DEPTOR, DGKD, DGKH, DGKQ, DLG4, DLGAP5, DMAC2, DNAJC27, DOCK7, DUS4L, DUSP14, DUT, EFCAB10, EFCAB13, EFR3B, ELL2, EMC9, ENPP2, ERAP1, ERAP2, ERBB3, ERI1, ESR1, ETFDH, EVI5, F5, FADS1, FADS2, FADS3, FAM13A, FARP2, FAS, FBXO40, FCRL3, FGD6, GAB2, GAK, GATA3, GLS2, GP6, GRB10, GSDMA, GSDMB, HEMGN, HMG20A, HORMAD2, HSD17B12, IGF1R, IKZF3, IKZF4, IL18R1, IL18RAP, IL23R, IL33R, ILRUN, INAVA, IPPK, IREB2, ISM1, ITIH1, IVD, JAZF1, KCNN4, KIAA0513, KIF1B, KIF21B, KLRD1, LACC1, LDAH, LEPR, LGALS1, LIMK2, LMTK2, LPAR3, LPL, MACIR, MACO1, MAML1, MAN2A2, MCM3AP, MCM8, MEAF6, MED24, MERTK, MGAT5, MGMT, MMP24, MMUT, MST1, MTF1, MTHFR, MTMR4, MUC1, MVB12B, MX1, MYCBPAP, MYRF, NAT8, NCAM1, NEIL2, NFE2, NHEJ1, NOP9, NT5DC3, NUCKS1, PALB2, PAX8, PBRM1, PDXDC1, PHF11, PHRF1, PI16, PIGF, PLCE1, PLCL1, PLEC, PLEK, PLEKHA1, PLEKHG1, PLS1, PPID, PPIL6, PPM1E, PPP4R3B, PPP5C, PRTFDC1, PSMD13, PTGIR, PTPRO, PUS7, QRICH2, RABEP2, RASGRP3, RBM5, RBMS1, RBMS2, RFTN1, RHPN2, RNASET2, RNF10, RNPEP, ROS1, RPS6KB1, RSRP1, S100B, SCAMP3, SCLT1, SDAD1, SELP, SH2B1, SIDT1, SIN3A, SKAP2, SLC12A7, SLC22A4, SLC22A5, SLC2A4, SLC31A1, SLC67A1, SLC7A6, SLC9A4, SMARCAD1, SMG6, SMPDL3B, SOX6, SPRYD4, STK36, STX17, STX2, SUPT3H, SYNRG, TANC1, TAS1R1, TBCE, TEX14, TG, TGFB1, THADA, THEM4, THOC5, TIMELESS, TIMP2, TMC4, TMEM106B, TMEM245, TMEM258, TMEM50A, TOMM7, TPD52, TRDMT1, TRIM46, TUBD1, TYMP, UBASH3A, UBXN11, ULK4, USP1, USP22, UVSSA, VMP1, VPS13C, VPS53, VRK1, VWDE, WDFY4, WDR19, WDR41, WNT4, WWP2, XBP1, XYLB, ZCCHC14, ZDHHC6, ZFP36L1, ZFP90, ZFYVE26, ZNF142, ZNF230, ZNF577, ZNF614, ZNF831, ZZZ3

Column: pgen.1005908.s022.xlsx-IBD-HV_CD4_T_cell-SYMBOL
Genes (382): ABO, ACADM, ACAT2, ACO1, ACOXL, ACSL5, ACTA2, ACVR2B, ADAM12, ADARB1, ADCY3, ADTRP, AFF3, AFG2B, AHI1, AHR, ALDH7A1, ANK1, ANKRD55, ANPEP, ANTXR2, ANXA4, APIP, ARHGAP22, ARSA, AS3MT, ATG7, ATOSB, ATP1B2, ATP5MK, ATR, AVIL, B3GALNT2, B4GALT1, BAIAP2L1, BARD1, BCKDHA, BCL2L15, BDH2, BEGAIN, BICC1, BLK, BLTP3A, BMP4, BORCS7, BTN2A2, BTN3A1, C11orf21, C11orf58, C1GALT1, C2CD5, C4orf33, CADM1, CANX, CCDC122, CCDC167, CCDC171, CCDC88C, CCR2, CD52, CDC26, CDC42BPB, CENPP, CENPU, CEP112, CEP152, CFAP36, CFHR3, CFL1, CLCN6, CLTCL1, CMTM8, CNKSR1, CNPPD1, COG5, CPAMD8, CPT1B, CRYZ, CST3, CTDNEP1, CTH, CTNNAL1, CTSB, CTSK, CTSW, CUBN, CYP24A1, DAD1, DCBLD1, DCTN5, DDT, DDX18, DENND1B, DEPTOR, DGKH, DGKQ, DHX32, DIP2A, DISC1, DNAJC15, DOCK7, DUSP14, DUT, DYNLL1, EDN3, EEF1AKMT3, EEIG1, EFEMP2, EIF6, ELL2, EMC9, ENPP2, ENTPD1, EPHA1, ERAP1, ERAP2, ERI1, ERICH1, ESR1, EVI5, F13A1, F5, FADS2, FADS3, FAM13A, FANK1, FARP2, FAS, FASN, FCRL1, FCRL3, FIGNL1, FLYWCH1, FRRS1, FSTL4, GABARAPL1, GALNT3, GATM, GLMP, GM2A, GNG8, GPATCH1, GPR25, GPX1, GRB10, GSDMA, GSDMB, H2BC13, HDDC3, HDLBP, HEMGN, HINT1, HKDC1, HLA-DRB5, HMGN4, HORMAD1, HOXB2, HPGDS, HSD17B12, HSD17B13, HYKK, IFT88, IGF1R, IGFBP3, IKZF4, IL18R1, IL23R, INPP5B, IQCB1, ISM1, IVD, JAML, JAZF1, KCNK17, KCNN4, KIAA0513, KNSTRN, LAMC1, LARGE2, LDAH, LEPR, LGALS2, LGALS3, LIF, LILRA3, LNPK, LPAR3, LPL, LTB4R, MACIR, MAN2A2, MAN2C1, MARS2, MCM8, MEAF6, MGAT5, MGMT, MICAL1, MMUT, MPP7, MPZL2, MRPL18, MT1F, MTHFR, MVB12B, MX1, MYCBPAP, N4BP2L1, NAAA, NARS2, NCAM1, NCOA4, NCOA7, NDUFA12, NEXN, NIPSNAP1, NLRP2, NLRP6, NOC3L, NOD2, NQO1, NT5DC2, NT5DC3, NTAN1, NYAP2, OCEL1, OR1F1, ORMDL3, PARP10, PAX8, PDGFB, PEAK1, PEX6, PGD, PHLPP2, PI16, PIGF, PIK3IP1, PLEC, PLEK, PLEKHA1, PLEKHG1, PLEKHG5, PLEKHH2, PM20D1, PNPT1, POGLUT3, POMC, PPID, PPP5C, PREPL, PRIM1, PRMT6, PRPSAP1, PRSS16, PRTFDC1, PTBP2, PTCH1, PTGIR, PTPRO, PUS7, RAD50, RAD51B, RAD51C, RAPH1, RASGRP3, RBM6, RBMS1, RBMS2, RCBTB1, RFTN1, RHD, RNASET2, RNFT1, RNPEP, RPA2, S100B, SAV1, SCO2, SESN1, SETD9, SKAP2, SLC12A7, SLC18B1, SLC22A5, SLC23A3, SLC25A1, SLC25A29, SLC31A1, SLC67A1, SLC7A8, SMARCE1, SMDT1, SMPD2, SMPD3, SNX11, SNX20, SPAG7, SPATA7, SPATC1L, SPATS2L, SPICE1, SPNS1, SPRYD4, SRR, ST6GALNAC1, ST6GALNAC3, ST6GALNAC6, STARD7, STAT2, STX17, STX2, STX4, SUPT3H, TAS2R13, TAS2R14, TAS2R19, TAS2R31, TAS2R43, TAS2R46, TAS2R50, TBC1D7, TBKBP1, TCEA3, TENT5A, TG, THBS3, THEM4, THEMIS, THEMIS2, TIMP2, TMC4, TMEM106B, TMEM80, TMEM87B, TMPRSS3, TOMM7, TPD52, TRIM37, TRIM61, TSPAN32, TTLL4, TUBD1, TUFM, TXNDC11, TYMP, UBASH3A, UBXN11, ULK4, USP22, USP40, UVSSA, VPS13C, VPS53, VRK1, VWDE, WDFY4, WDR19, WDR41, WDSUB1, XBP1, XKR8, XYLB, YBEY, ZCCHC14, ZCCHC2, ZFP36L1, ZFP90, ZNF100, ZNF223, ZNF230, ZNF257, ZNF385A, ZNF493, ZNF577, ZNF593, ZNF614, ZNF793, ZNF879, ZPR1, ZSCAN23, ZSCAN9

Column: pgen.1005908.s022.xlsx-IBD-HV_CD8_T_cell-Mapped_gene
Genes (226): ABO, ACADM, ACO1, ACVR1B, ADARB1, ADCY3, ADH5, AFF1, AFG2B, AGAP2, AHI1, ALDH18A1, ANGPTL4, ANK3, ANKS1A, ARSA, ATG7, ATXN2L, B4GALT1, BABAM1, BAK1, BARD1, BCAP29, BLK, BLTP3A, BTN1A1, C1QTNF6, C4BPB, CANX, CATSPER4, CCDC167, CCDC57, CCDC69, CCDC88C, CCND3, CEBPE, CENPE, CENPO, CEP43, CEP85, CEP85L, CHRNA3, CHRNA5, CLEC2D, CLN3, CLOCK, CMTM8, CNNM2, CPAMD8, CRCP, CTH, CTSS, DCBLD1, DEPTOR, DGKD, DIP2B, DLG4, DLGAP5, DMAC2, DPEP2, DUSP14, EFCAB13, EFR3B, EMC9, ERAP1, ERAP2, ERI1, ETFDH, EXOC2, FADS1, FADS2, FADS3, FAM13A, FARP2, FAS, FBXO40, FCRL3, FN3KRP, GAB2, GLS2, GNA12, GP6, GRAMD1B, GRB10, GSDMA, GSDMB, GTF2H5, H3C2, HMG20A, HYKK, IFRD1, IKZF3, IL27, ILRUN, INPP4A, IREB2, IVD, KCNN4, KIAA1755, KLHL32, LACC1, LDAH, LEPR, LIMK2, LPAR3, LRFN2, LRRC8C, MACO1, MADD, MAGOH, MAML1, MAN2A2, MAP3K7CL, MAU2, MCM3AP, MCM8, MFN2, MGAT4A, MGMT, MMP24, MMUT, MPHOSPH9, MPP3, MSMB, MTF1, MTHFR, MTMR4, MUC1, MVB12B, MX1, MXI1, MYCBPAP, MYRF, NCAN, NHEJ1, NINJ1, NUCKS1, NUP205, PALB2, PAX8, PCIF1, PDXDC1, PECR, PHRF1, PIK3C2A, PLCE1, PLCL1, PLEC, PLEK, PLEKHA1, PLEKHG1, PLTP, PPID, PPIL6, PPM1E, PPP5C, PRTFDC1, PTGIR, QRICH2, RAB30, RAB6B, RABEP2, RAD51B, RBM5, RBMS2, RET, RFWD3, RIPK2, RNASET2, RPS6KB1, RSRP1, S100B, SBNO1, SCAMP3, SCLT1, SDAD1, SERPINI1, SH2B1, SIDT1, SIN3A, SKAP2, SLC12A7, SLC22A4, SLC22A5, SLC2A4, SLC31A1, SLC67A1, SMG6, SMPDL3B, SOX6, SPOCK3, SPRYD4, SPTBN1, STARD3NL, STX2, SYNGR1, SYNRG, TAS1R1, TBCE, THADA, THEM4, TMC4, TMEM245, TMEM258, TMEM50A, TOMM7, TPD52, TRDMT1, TRIM46, TUBD1, UBASH3A, UBXN11, ULK4, USP22, USP53, UVSSA, VMP1, VPS53, VRK1, WDR41, XKR9, XYLB, ZFP90, ZNF230, ZNF577, ZNF831
